Paper: PMC2959149
Source: Rummagene, which extracts columns of genes from supplementary tables. Genes are given as human symbols even where the study used another organism, and not in the table's order.

Column: v1.xml-Table_4-Loci_of_Interest
Genes (6): IL10, TNFSF15, KIF1A, ZFP90, IL12B, HLA-C
